Source: Rummagene, which extracts columns of genes from supplementary tables. Genes are given as human symbols even where the study used another organism, and not in the table's order.

Genes (6): C2, C7, C3, C4A, C6, C5
Column: OpenVetJ-11-680.nxml--Cases
Caption: FAC between 2015 and 2020. Ages at admission ranged from 8 to 12 months (**Table 1**)  Summary of the clinical findings in the case seriesC1C2C3C4C5C6C7C8

Paper: PMC8770196
